Paper: PMC10303808
Gene lists read by software from the paper's tables and supplementary files (Rummagene). Names were converted to human gene symbols, whatever the organism studied; row order is not kept.

Column: fbioe-11-1173149.pdf-2-Gene
Genes (9): SFTPC CXCR4 LAMA5 PAX6 FN1 FOXA2 CFTR GAPDH NKX2-1
